Gene lists read by software from the paper's tables and supplementary files (Rummagene). Names were converted to human gene symbols, whatever the organism studied; row order is not kept.

Genes (17): CCR4 IL7R GP6 CD4 CXCR3 ITGB3 PTPRC CCR6 CD19 IL3RA CCR7 CD14 CD24 NCAM1 CD38 CD8A CD27
Column: CNS-31-e70628-s001.docx-0-Antibody

Genes (14): IL10 CCL5 IL17A IL2 IL4 VEGFA IL7 IL13 IL1RN IL15 IFNG CXCL10 IL5 CCL2
Column: CNS-31-e70628-s001.docx-4-Cytokines_pg_ml

Paper: PMC12513854
